Paper: PMC7667353
Gene lists read by software from the paper's tables and supplementary files (Rummagene). Names were converted to human gene symbols, whatever the organism studied; row order is not kept.

Column: MGG3-8-e1483.nxml--Closest_Gene
Caption: × 10−8. However, 14 SNPs were nominally associated with RA (p < 0.05; Table **2**)  Association analysis of schizophrenia loci at genome‐wide level of significance from Li et al. (2017) in RA GWAS (Okada et al., 2014)NOP56P1, RPSAP2SusceptibleSTAG1ProtectiveMIR137PBRM1TAOK2EP300PTPRFAMBRA1LETM2TEX41GTF2H4SNX19ADGRV1TSNARE1
Genes (11): TSNARE1, TAOK2, ADGRV1, PTPRF, AMBRA1, STAG1, PBRM1, SNX19, GTF2H4, LETM2, EP300
